Gene lists read by software from the paper's tables and supplementary files (Rummagene). Names were converted to human gene symbols, whatever the organism studied; row order is not kept.

Genes (951): CKAP5 SERF2 SLC25A5 BPI CNOT1 EIF3I TOMM22 GBGT1 USP15 ATP13A1 RAC1 VPS13D BBS2 DHTKD1 AK2 PRPS2 BDH2 CIDEA PSMA3 KMO ZNFX1 ABHD18 OAF AIG1 APPBP2 MTX2 SEPHS1 USP45 MTFR1L RPP14 DNAH10 SPCS3 GRK5 PPARA P2RX4 SLC25A1 WSB1 HSPA9 ZNF143 IL15 LAMB1 MMD DNAJC18 MRPL16 HDHD3 TSPAN3 EPHX1 ACAD11 FAM193A HIGD2A FAM120A RGN PCSK7 ITPRID2 PECAM1 MSMO1 MINDY2 GPRC5C SLCO4A1 GPR146 PSMA1 ELL SELENOS BZW2 ILRUN CTNNBL1 EIF4H COX6A1 TTC32 VPS29 DHX15 ATP11B SLC25A28 MAN1B1 BORCS7 UQCRB MICAL2 ADK KYAT1 PCMTD1 INTS11 KNG1 GNPTAB UPP2 HSD17B4 KDM3A TXNDC5 IL13RA2 TRANK1 PARP11 OSBPL9 SERPING1 C1GALT1C1 TXNDC11 COL6A2 RABL3 MS4A15 CASP9 TMEM243 DMAC2L HIGD1A OLFML2A OARD1 NDUFB6 NT5C1B OAZ2 GPD1 RBP5 RCN1 ITPK1 LYRM2 AHCYL1 TAF15 CD38 FAM204A SNRPB OTUD7B PLG STOM SCCPDH NDUFB5 CTNNA1 NDUFB8 KIFC3 USP16 TTC14 CUTC HBG2 RNF145 HBA2 OTUD6B SERPINA3 NDUFB2 VEGFC SLC35E2B IL33R MRPS21 DGCR2 ANKRD54 SEC31B MED23 FDXR RFTN1 AEN CD83 MTMR14 SEMA4D ACOX2 RYK LYVE1 RAB27A RASA1 TMC5 HAUS2 RPS14 CTNNBIP1 SIDT2 LRPAP1 LRRC59 GYG1 TUBB4B DCXR SEC61A2 SLC2A5 TMEM11 VPS35 SARDH GPR107 SSR3 PLEKHA3 HPGDS BAAT CSE1L CALML4 NDUFB1 SUDS3 ZFAND5 RHBDD1 FKBP5 KANK1 ICMT IPO8 CDC42BPB KARS1 AGXT2 EEF1A1 KLHL8 COPB2 ATP2B1 F2 P4HA1 HNRNPU ELOVL1 CTSA PLXNA1 SLC39A9 ESRP2 RNF14 ABHD13 GTPBP10 ADH5 CCNG2 SNX24 MRPS34 ROMO1 CDC5L PPA1 ODR4 NISCH APOA1 GLO1 IQGAP2 PGGT1B COQ5 PANK1 ZNF511 TARBP1 MBP MRPL24 CDO1 TMEM185A HERC2 VAMP4 MANF NDFIP2 HNMT CDK5RAP1 PRPF8 REV3L CDC20 NDUFS4 ABITRAM BHLHE40 DIABLO FOXK1 PI4K2A NUP54 NMD3 SMNDC1 EXOC1 CNBP SULT1E1 ACAT2 TMEM41A MYH11 BTD RNPEP RIOX1 PMPCA SOCS2 SF3B5 BRCC3 DNAJB11 SNX17 PIP5K1A SUPV3L1 PSMC3 CCDC90B AGMO C5orf24 SLC7A2 RP2 BTF3L4 B3GNT2 LAMA5 FAHD2A EIF2S2 FICD DMBT1 ENDOG SOAT1 TLE1 NDUFB10 CD3D BRD2 ACTR6 SERPINB6 NSUN3 KDM2B ADM MAP3K7 TRMT2A PICK1 TMPO CYP7A1 TANK HPCAL1 SMARCA5 TMCO6 SREK1 STARD4 FXR1 DNM1L FASTKD4 COMMD7 PPP2R5A TKFC PTRH2 ATP6V1G1 HNRNPK UCHL5 DYNLT1 MSH4 GFM1 PSMA6 TPRA1 SAP30BP GSN LONP1 CKAP2L TBCC HAL ITPRIPL2 DDX55 DOP1B STAT5B EMC1 TMEM59 MED4 MRPL32 GAPDH KMT5B ITGB1 COQ6 MIMS2 PSMA4 TMEM9B STK10 FBXL3 HAND2 ALDH3A2 SEC61A1 CD36 DNAJC15 PCF11 AMFR IARS2 OGT IFITM5 NOA1 MRPL33 HAGHL MAP2K1 DNPEP LSM8 ATP6V1D RRP9 RNF114 SERPINA1 HMGCS1 SFT2D2 UGDH TTF1 CRYL1 AMOTL2 ZEB1 ARIH1 SERPIND1 CYRIB TXNL4A INTS13 AMBRA1 TAP2 GPT2 KLHL2 MED19 EP400 MPC1 ZYG11B CEBPZ MRPL18 ZBTB46 SAV1 LYG2 FXN DKC1 SIRT4 NUB1 FBXO22 MYLIP ZUP1 COL4A1 THUMPD2 MAN2A2 ACADL COMMD4 FBXL5 NOP58 CPN1 SKIC8 PUM1 TSPAN7 TMEM268 KCTD6 SERPINA4 SLC35D1 PM20D2 MVB12A MRPL14 CSF1R PPID NOTCH1 PCBD2 RPL4 OTUD4 ZNF384 LCMT2 GPALPP1 RNF126 PEX1 ANXA7 MDH1 EXTL3 ARPC1A KIAA1958 LCP1 HMGN3 PKN2 ISCA1 OMA1 LAMTOR5 COG5 SLC25A17 FBXO7 YIPF6 LARP1 HEPH ZMYND19 RBM25 FH ALDH7A1 DCUN1D5 PLOD1 SPG7 FAM20C CLINT1 MAP3K5 WDR33 SNRPD3 SOD2 DDX5 RLF FAM135A VIPR1 MID1IP1 DNAJC13 POLR2C OCEL1 TRA2B EIF2AK3 RPL31 ATP5PB CYP39A1 EIF5 POLL GPR34 GTPBP8 THRSP ASNSD1 GAS6 TTC36 UBE4B MRPS14 ZBTB25 ARRDC2 TFG ADRA1B TMEM255A CSRP1 KLF2 ZMPSTE24 PALD1 NR1H4 IARS1 HEBP1 WDR91 ABRACL NINJ1 FAAH ERRFI1 UMPS URI1 FOXRED1 RND3 DPP7 PON2 NDUFA8 VDAC1 CENPL CEBPG MRTO4 VCAM1 EIF4A3 DRG1 ARL5B PHRF1 SERBP1 NUP210 SAP18 BLK BLZF1 NUBP1 EIF3F CD151 IFI30 MICAL1 RGS3 PRKAB1 ASRGL1 FDX1 MRPL23 FAM20A SEC13 OTUD1 EXOC4 ETF1 NENF EME2 RASSF5 WASF2 SNRPE AREL1 C12orf57 STK17B RTN4 CFL2 UBXN2A ZFPM1 PHTF1 C6orf62 NIPSNAP2 EIF4ENIF1 FAM234A GRK3 SLC3A1 THNSL1 SS18L2 EIF3H LAPTM5 RASA4 TOMM6 FIP1L1 NME2 SAMHD1 CLU PCBD1 RPL10A TCF25 NRIP1 GLG1 CEP104 LACTB SKAP2 ATP5ME AP3B1 GNS ADNP HP1BP3 CLTC CYP20A1 TLK2 ITGB2 RAB6A DNAJC10 PDCD6 RPL14 TBC1D16 RHBDF1 IFNGR2 HCCS SUMO1 TCIRG1 RAB33B SFXN1 BCAS2 MRPL13 MAK16 DPH3 INIP PPIL3 TASP1 PDIA3 DAP3 SPTBN1 BAMBI RAB5A VDAC2 LLGL2 IL20RA IPMK RBM38 GRPEL1 OXNAD1 IPO5 CLC SLC35A4 CTBS LECT2 PTP4A3 SERPINA10 PARP4 TXNDC12 ZC3HAV1 ANKRD9 BTF3 TARS3 TRAPPC2L SNAPC3 SERPINC1 XPO1 NAT10 HACD3 BNIP1 PDK4 MRPS11 TMEM38A CYCS UTP11 SLC25A33 CHAC1 CMBL DESI2 MRPS26 CRCP ADH1B HECTD3 TPPP ATP6V1E1 RARS1 CYB561A3 ANXA2 THOC5 TTC19 SMIM8 AFMID BMS1 HDGF CLPTM1L MAP3K8 TMEM82 WIPI2 GNAS IFIH1 RAPGEF4 PFDN1 PARVB RPS20 SPATS2L PEBP1 COPS9 MATR3 LAMTOR3 MALSU1 ATRIP FAM174A PSMD12 DPYD CD74 RABEPK FERMT2 RPAP3 KLF10 SEMA4B SLC67A1 SUPT5H CRLS1 FTH1 IDO2 GRAMD1C MBTD1 TM4SF4 MRPS12 MAGI1 ANKRD10 ANKZF1 BECN1 TOR1A ALDH5A1 C1QB FEM1A TRAF3IP2 CPT2 ATPAF1 C1QC ST6GAL1 APOA4 TMEM50A CFAP20 NIPA1 AHCY EIF3J DAAM1 UNC50 FRY CPSF4 TOP1MT FUNDC2 SLC19A1 BCAS3 PIGK NDUFA9 C8orf76 RBX1 ARHGDIB VDAC3 TMEM150C TIMM10 GNMT UFSP2 MTERF3 SLCO1B3 PLA2R1 SESTD1 STK39 PSMC1 C1GALT1 DGKZ GPI SIN3A NIP7 ATF4 COASY SESN1 ATM HERPUD2 NMT2 MED9 RERE RPN1 GATM MATK RAB3GAP1 IRF1 METTL9 TXNL1 DERL1 NDUFV2 CIRBP PRPF38B TBCA CHKA GTF2H3 ATP5MC1 LMAN1 KIF21A CES1 RDH14 CITED4 CCDC6 ATP6V0A2 H1-0 CD276 TMEM208 RNF146 MSMB SETD5 HIPK2 CARS1 PEMT GGACT STC2 TAPBP GNL2 SF3A1 CREB3L3 ZCCHC17 NDRG1 CYP2C18 NAA15 MDH2 RAB14 SOD1 ITPKB GALNT11 NOL12 POLR2L COX6C NMT1 STX7 TTR HSCB ESCO1 PAM16 AGPAT2 UBE2W SMARCB1 NAPRT PIN4 USO1 SPATA2L RMND1 SIVA1 UGT1A1 HSPE1 CD55 NAA40 KIAA0753 ATP6V0C C1QBP DYNLRB1 MARCO SLC16A10 MAL2 CROT ARL6IP1 ETNPPL USP7 SDHA LIN52 ZFYVE21 PDIA6 PAK1IP1 TRAPPC4 VTN TAF9 ERLIN2 POR ZMIZ1 MANBA APIP PTBP2 RPL22 LONP2 CDC42EP4 VAT1 USP5 SNX22 FCF1 HSPA8 SAT1 CDCA7L DAD1 NTHL1 SERPINA9 SYS1 CUL4B L2HGDH ASNS SRSF1 LGALS3 FASN GTF3A AGA SBDS BUB1 TMCO1 WDR26 TAX1BP1 CFAP97 PSMD3 BAG3 NDUFB3 GRHPR NHERF1 PHF12 PDK3 PROSER2 OLFML3 PSMG2 NDC1 ANAPC2 BCAR1 IRF7 GPX3 NDUFA7 ADAR STAG1 CDK19 MLLT10 NGEF RELN SZT2 C1orf74 SEC11C ADSL KLC4 ECI2 PTGS2 GORAB PCK1 LTA4H A2M RMC1 SALL1 AKR7A2 UBQLN1 HEATR1 CPQ MIA3 DHFR PACSIN2 KIF26A DRAM2 GLRX2 SAR1A ATP1A1 OPTN RPL38 RBM18 RMND5A SFT2D1 NID1 RETSAT TRAF7 ELMO2 C1R EML4 NUTF2 TSPO HIVEP1 TMEM43 PIK3AP1 DKK3 CTSG GAMT CAPN15 GABPB2 GOSR1 TAB2 BST1 FADS1 CAPN1 RHOA EIF3M SRGN CWC15 SF3B4 TOMM7 BACE2 UGP2 NR5A2 AZIN1 RNF11 LDHB ENPP2 KCNK1 GOLM2 MGLL RAD21 WTAP KDR TTC1 RAB12 HCLS1 COG4 BASP1 AGO4 TBC1D2 NDUFB9 BNIP2 HERPUD1
Column: pone.0127342.s001.xlsx-Sheet1-Symbol
Caption: Differentially expressed genes between RSS and normal chickens.(XLSX)(XLSX)  Click here for additional data file

Genes (7): CARS1 KDR MAP3K5 TBPL1 TAB2 LARP7 MAP2K1
Column: pone.0127342.s005.docx-0-Gene
Caption: Primers for mRNA Real-time PCR.(DOCX)(DOCX)  Click here for additional data file

Paper: PMC4444097
